Paper: PMC10231669
Gene lists read by software from the paper's tables and supplementary files (Rummagene). Names were converted to human gene symbols, whatever the organism studied; row order is not kept.

Column: v1.xml-Table_II-SCORAD
Genes (25): ACP5, CA5A, COL1A1, CXCL1, DECR1, F3, FABP4, FABP6, FCGR2B, HAO1, IGFBP7, IL1R2, IL2RA, IL33R, IL36R, ITGB2, MMP9, OSCAR, PECAM1, PI3, SELE, SELPLG, TFPI, TNFRSF13B, XCL1

Column: v1.xml-Table_II-Unnamed_3
Genes (16): ADM, AZU1, FCGR2B, IL16, IL2RA, IL6, LGALS3, LGALS9, MB, MEPE, MMP12, MMP7, MMP9, MPO, PI3, PRTN3

Column: v1.xml-Table_II-Unnamed_6
Genes (14): CHIT1, CNTN1, CPB1, CTRC, IL18, MB, MEPE, MMP12, PI3, SFTPD, SLAMF7, TGM2, TNFRSF10A, XCL1

Column: v1.xml-Table_II-Unnamed_9
Genes (19): ACP5, ADM, CCL3, CSTB, CXCL16, GDF15, IL16, IL2RA, LGALS9, OSCAR, PI3, PIGR, REN, SPON1, TNFRSF10B, TNFRSF10C, TNFRSF1A, TNFRSF1B, VWF

Column: v1.xml-Table_II-Unnamed_12
Genes (26): ADM, AMBP, BLMH, BMP6, BOC, CCL17, CPA1, CPB1, GP6, HBEGF, IGFBP2, IL17RA, IL27, LEP, LTBR, MMP3, NPPB, PAPPA, PARP1, PDGFB, PI3, PLAT, PRELP, SELP, TIMP4, TNFRSF14
